Source: Rummagene, which extracts columns of genes from supplementary tables. Genes are given as human symbols even where the study used another organism, and not in the table's order.

Genes (61): MFAP4 ECRG4 C16orf89 MMRN1 LRRC17 ADH1C C6 TMEM132C GPC3 THBS4 FCER1A C7 LYVE1 TNNT3 FGF10 GPD1 CTSG TNXB CAVIN2 OGN CCL14 CD300LG SVEP1 MYH11 FXYD1 ANGPTL1 COL17A1 NNAT IGF2 CMA1 COL14A1 GPIHBP1 ADH1B LIPE SCARA5 ADIPOQ ABCA8 LRRN4CL HBB TRARG1 FABP4 IGF1 AQP7 HSPB6 KCNIP2 CAV1 PLAC9 PAMR1 MAMDC2 CIDEC PLIN1 ADAM33 RERGL MEOX2 SCN4B CIDEA PI16 PLIN4 VEGFD TIMP4 LEP
Column: pone.0305222.s003.xlsx-SupplementaryTable4-S4_Table_List_of_up-_and_downregulated_genes_in_TNBC

Paper: PMC11221642
